Paper: PMC5122332
Gene lists read by software from the paper's tables and supplementary files (Rummagene). Names were converted to human gene symbols, whatever the organism studied; row order is not kept.

Column: oncotarget-07-37566.nxml--Unnamed_9
Caption: To investigate the possible correlation between the mutants and disease status, Table **4**  Correlation of the mutation rate and variants frequency of top-4 mutated genes stratified by tumor AJCC stage and tumor locationStage 0-IIn=30Total genesTP53KRASAPCPIK3CA
Genes (12): EGFR, FGFR1, APC, KDR, ATM, KRAS, CDH1, MLH1, NRAS, TP53, PIK3CA, ERBB2

Column: oncotarget-07-37566.nxml--Gene
Genes (20): CTNNB1, TP53, ERBB4, PTEN, FGFR1, KDR, GNAS, ERBB2, PIK3CA, FBXW7, KRAS, APC, NRAS, PDGFRA, ATM, FGFR3, BRAF, SMAD4, AKT1, EGFR
